Paper: PMC10768475 (part 1 of 2)
Source: Rummagene, which extracts columns of genes from supplementary tables. Genes are given as human symbols even where the study used another organism, and not in the table's order.

Column: 13578_2023_1182_MOESM1_ESM.docx-0-Gene_transcript_target
Caption: datasets of somatic cell lineages from male and female human gonads between 6- and 2**1**  Additional file 1: Figure S1. Expression pattern of NR2F2 and FOXL2projected on the UMAP plot showing cell lineages in the scRNA-seq datasets of female (A) and male (B) somatic cells obtained from human gonads between 6 and 21 weeks of gestation [24]. The color scale represents NR2F2 gene expression. CoelEpi, coelomic epithelium; OSE, ovarian surface epithelium; preGC, pre-granulosa cell; Gi, gonadal interstitial; Oi, ovarian interstitial; SMC, smooth muscle cell. Figure S2. (A) Transfected COV434 cells were blue fluorescence protein (BFP)-positive 24 h after transfection (excitation laser = 358 nm). (B) Fluorescence-activated cell sorting (FACS) was performed 48 h after transfection according to the filters P1: cell size and granularity settled for COV434 cell dimensions; P2: singlets; P3: enriched fluorescence intensity. Approximately 0.4% of the detected events corresponded to transfected single cells, which were seeded as single cells into wells of 96-well plates. (C) From day 17 after transfection, single cell-derived clones were observed under the phase contrast light microscope. Figure S3. (A) Principal component analysis (PCA) plot of WT (green dots) and NR2F2-KO COV434 (red triangles) replicates (n = 4/group) revealed an outlier sample in the WT group (arrow). (B) PCA plot considering n = 3 replicates for WT (outlier excluded) and n = 4 replicates for NR2F2-KO COV434 cells. Figure S4. (A) RT-qPCR validation of DEGs obtained by RNA-seq. RNA-seq fold-change (FC) and RT-qPCR FC of six genes when comparing the transcript expression between WT and NR2F2-KO COV434 cells. RNA-seq FC is based on the values of fragments per million mapped fragments (FPM). RT-qPCR FC represents the relative expression values (2−ΔΔCt) compared to the WT.S8 was used as a reference gene. (B) RT-qPCR results are shown as mean ± SEM (n = 2–4). Student’s t-test with Welch’s correction, *p < 0.05, **p < 0.01, ***p < 0.001, ****p < 0.0001. (C) UMAP of cell lineages in the scRNA-seq datasets of developing ovary and mesonephros obtained from human female fetuses between 6 and 21 weeks of gestation [24]. The color scale represents the enrichment for downregulated and upregulated DEGs (NR2F2-KO versus WT COV434 cells). CoelEpi, coelomic epithelium; OSE, ovarian surface epithelium; preGC, pre-granulosa cell; Gi, gonadal interstitial; Oi, ovarian interstitial; SMC, smooth muscle cell. Figure S5. Gene ontology analysis of biological processes for the 378 overlapping genes between the 500 top expressed genes in WT and NR2F2-KO COV434 cells. Table S1. Primer and guide RNA sequences
Genes (17): COL10A1, CTNNB1, E2F1, FEZF1, FLNB, FOXL2, FST, HEY2, HSD17B1, LHX9, NOTCH1, PDGFB, SOX21, SOX4, SOX9, TBX3, WNT4

Column: 13578_2023_1182_MOESM2_ESM.xlsm-UP_log2FC_1_WTvsKO_DEG-Genes; 13578_2023_1182_MOESM2_ESM.xlsm-DOWN_log2FC_1_WTvsKO_DEG-Genes
Caption: NR**2**  Additional file 2. RNA sequencing data comparing WT and NR2F2-KO COV434 cells
Genes (1680): A2M, A2ML1, AAMP, AARD, AARS1, AASS, ABAT, ABCA1, ABCA5, ABCC4, ABCD2, ABCG1, ABHD3, ABHD4, ABL1, ABTB1, ACAD11, ACAT2, ACBD4, ACOT1, ACSS3, ACTA2, ACTG2, ADAM15, ADAM19, ADAM2, ADAM22, ADAM23, ADAM9, ADAMTS1, ADAMTS10, ADAMTS5, ADAMTS7, ADAMTS9, ADAMTSL1, ADAMTSL3, ADAMTSL4, ADCY1, ADCY5, ADGRB1, ADGRB2, ADGRB3, ADGRF5, ADGRL2, ADGRL3, ADI1, ADRA2C, AFF1, AFG2B, AFP, AGL, AGMO, AHI1, AHNAK, AHNAK2, AIF1L, AIG1, AJM1, AK4, AK9, AKAP12, AKAP5, AKAP7, AKNA, AKR1E2, AKTIP, ALB, ALCAM, ALDH1L2, ALDH3B1, ALDOA, AMFR, AMIGO1, AMIGO2, AMMECR1, ANGPT1, ANGPTL4, ANK2, ANK3, ANKMY2, ANKRD33B, ANKRD37, ANKRD44, ANKRD50, ANKRD6, ANO5, ANO6, ANOS1, ANTXR2, ANXA1, ANXA2, ANXA5, ANXA9, AOC2, AP1S2, AP1S3, APBA1, APOBEC3C, APOE, APOL6, APOLD1, AQP4, ARHGAP12, ARHGAP18, ARHGAP26, ARHGAP28, ARHGAP29, ARHGAP42, ARHGAP45, ARHGDIG, ARHGEF10, ARHGEF16, ARHGEF4, ARID3B, ARL4D, ARMC9, ARMH4, ARRDC4, ARSB, ASAH2B, ASB13, ASL, ASPDH, ASPHD1, ASRGL1, ASXL3, ATCAY, ATF3, ATF4, ATF5, ATG9A, ATL1, ATP11A, ATP1B1, ATP2A1, ATP2A3, ATP8A1, ATP8B3, B3GLCT, B3GNT2, B3GNT7, BACH2, BAHCC1, BAIAP2, BATF2, BBOF1, BCAM, BCAS1, BCL2L11, BCL3, BCL6, BCL9L, BDH2, BEND3, BEND6, BEX2, BEX3, BFAR, BICC1, BICDL1, BIN1, BIRC3, BMAL1, BMAL2, BMF, BMP4, BMP5, BMP7, BMP8A, BNC2, BORCS8, BRMS1L, BRSK2, BST2, BTBD6, BTNL9, BZW2, C11orf71, C14orf132, C1QL4, C1QTNF6, C1orf115, C2CD2L, C2orf72, C3, C3orf52, C8orf88, CA14, CA2, CA9, CABYR, CACHD1, CACNA1H, CACNA2D1, CACNA2D2, CACNB4, CACNG7, CADM1, CADM2, CADPS2, CALB1, CALCR, CALHM5, CALY, CAMK1D, CAMK2B, CAP1, CAP2, CARS1, CASKIN2, CASP7, CAST, CASZ1, CATIP, CAV1, CAVIN1, CAVIN4, CBLB, CBLN1, CC2D2B, CCDC102A, CCDC102B, CCDC146, CCDC149, CCDC160, CCDC192, CCDC69, CCDC73, CCDC82, CCDC88C, CCDC91, CCM2L, CCN2, CCNB1IP1, CCND1, CCNE2, CCSER1, CD34, CD36, CD58, CD63, CD83, CD96, CDC25A, CDC42EP1, CDH1, CDH10, CDH18, CDH19, CDH2, CDH23, CDH6, CDH7, CDH8, CDHR5, CDK14, CDK5R1, CDK5R2, CDKN1C, CDKN2D, CDKN3, CEACAM19, CEACAM20, CEBPB, CEBPD, CEMIP2, CEND1, CEP112, CEP120, CEP126, CEP162, CFAP299, CFAP47, CFAP68, CFAP69, CFH, CFTR, CGREF1, CGRRF1, CHAC1, CHAC2, CHCHD10, CHD5, CHD9, CHGA, CHGB, CHKA, CHL1, CHRNA1, CHRNA3, CHST14, CHST15, CHST2, CHST7, CIMAP1B, CIPC, CKB, CKM, CLDN12, CLEC11A, CLGN, CLIC4, CMSS1, CMTM3, CNIH1, CNKSR3, CNN1, CNOT12, CNTN1, CNTNAP1, CNTNAP2, COBL, COCH, COL10A1, COL12A1, COL16A1, COL17A1, COL18A1, COL19A1, COL1A2, COL21A1, COL3A1, COL4A5, COL4A6, COL5A1, COL5A2, COL8A1, COL9A2, COLGALT2, COPS9, COQ2, CORO2A, CORO6, COXFA4, CPE, CPEB1, CPNE4, CPNE7, CPQ, CPS1, CPT1A, CPXM1, CRACD, CREBRF, CRISPLD1, CRMP1, CRPPA, CRYAB, CRYBG3, CSF1, CSMD1, CSPG5, CSRNP1, CSRNP3, CSRP1, CTBS, CTDSP1, CTDSPL, CTH, CTNNA2, CTNNA3, CTNND1, CTSC, CTSK, CTSO, CTSS, CXADR, CXCL13, CXXC5, CYBRD1, CYP1A1, CYP24A1, CYP26A1, CYP27B1, CYP2U1, CYP4F22, CYP4V2, DAB2, DAB2IP, DCBLD2, DCDC1, DCN, DCPH1, DCST1, DCST2, DDIT3, DDX20, DDX60, DDX60L, DENND1B, DENND2B, DENND3, DGKE, DGLUCY, DHFR, DHRS3, DHX8, DIAPH2, DIO2, DIP2B, DISP2, DIXDC1, DKK1, DKK2, DLG2, DLG3, DLK2, DMC1, DMD, DMKN, DMP1, DNAH7, DNAJB4, DNAJB5, DNAJB9, DNAJC12, DNAJC22, DNAJC27, DNAJC28, DNAJC6, DNM1, DNM3, DOC2A, DOC2B, DOCK11, DOCK4, DOCK5, DOK5, DOK6, DPAGT1, DPYSL2, DPYSL3, DPYSL5, DRC10, DSC3, DSE, DST, DTHD1, DTNA, DTX3L, DUSP5, DUSP8, DYNC2I2, DZIP1L, EBF4, ECEL1, ECHDC3, EDNRB, EEF1A1, EEF1A2, EEF1AKMT3, EEF1E1, EEF2K, EEIG2, EFCAB11, EFCAB5, EFHD1, EFNA3, EFNB2, EFR3B, EHBP1L1, EHD4, EID3, EIF4E3, ELAC1, ELAPOR2, ELAVL3, ELFN1, ELOVL4, EMB, EMID1, EML5, EMP1, EMP3, EMX1, ENDOD1, ENDOG, ENHO, ENO2, ENPP4, ENSA, ENTPD8, EPB41L2, EPB41L3, EPHA3, EPHA4, EPHA5, EPHA6, EPHA7, EPYC, ERBB3, ERBB4, ERC1, ERCC1, ERO1A, ERO1B, ERRFI1, ESX1, ESYT1, ETHE1, ETNK2, ETV4, EXOC1, EXOC1L, EXOSC8, EZR, F11R, F2R, F8, FABP5, FAH, FAIM, FAM110D, FAM114A1, FAM117A, FAM161B, FAM162B, FAM171A1, FAM174B, FAM20A, FAM222A, FAM43B, FAM9C, FASTKD5, FAT3, FAT4, FBLIM1, FBN1, FBN2, FDX1, FDXACB1, FEZF1, FGA, FGB, FGD2, FGD4, FGF14, FGF5, FGFBP3, FGFR3, FGG, FGL2, FHIP2A, FHOD3, FJX1, FKRP, FLG, FLNB, FLRT3, FLT4, FMNL2, FMNL3, FN1, FNBP1, FNDC10, FNDC4, FOLH1, FOSB, FOXA3, FOXD3, FOXE1, FOXJ2, FOXO1, FOXO4, FOXP2, FREM2, FRMD5, FRRS1, FRY, FSIP2, FSTL1, FTL, FUS, FYN, FZD1, GAB2, GABBR2, GABRB2, GABRG1, GADD45B, GALK2, GALNT13, GALNT16, GALNT17, GALNT5, GALNTL6, GAN, GAP43, GAPDH, GAREM1, GARS1, GAS2L2, GATA2, GATM, GBE1, GBX2, GCA, GCAT, GCH1, GDAP1, GDF15, GFY, GGACT, GINS2, GINS3, GLCCI1, GLDC, GLDN, GLI2, GLIS2, GLRB, GLT8D2, GM2A, GMFB, GMNN, GNAI1, GNAS, GNB4, GNG12, GNG13, GNG4, GNG7, GOLGA6L7, GOLPH3L, GPBAR1, GPC2, GPC3, GPC4, GPC5, GPD2, GPER1, GPI, GPR135, GPR137C, GPR149, GPR153, GPR155, GPR157, GPR160, GPR161, GPR27, GPR84, GPX8, GREB1, GREB1L, GREM1, GRHL1, GRIA2, GRIK1, GRIK2, GRIN1, GRM1, GSDMB, GSDME, GSTM2, GTF2E1, GTF2H2, GUCY1A2, GUCY1B1, GULP1, GYG2, H1-10, H2AC25, H2BC26, H4C14, H4C15, HAP1, HAS2, HAS3, HBQ1, HCFC2, HDAC5, HEBP2, HECTD2, HENMT1, HERC6, HERPUD1, HES2, HES6, HES7, HEXA, HEXB, HHAT, HILPDA, HIVEP2, HMGB3, HMGCLL1, HMGN3, HMOX1, HMX1, HNRNPM, HOXA5, HOXB13, HOXD1, HOXD9, HRK, HS6ST2, HSD17B1, HSD17B10, HSD17B11, HSF4, HSPA1A, HSPB1, HSPG2, HTRA1, HUNK, HYCC1, ICA1L, IDI1, IER3, IFI27L2, IFIH1, IFIT5, IFT57, IGDCC4, IGF2BP1, IGF2BP2, IGFBP2, IGFBP3, IGFBP4, IGFBP6, IGFBP7, IGIP, IGSF1, IGSF23, IGSF3, IKBKE, IL11, IL13RA1, IL17RD, IL4R, IL6ST, ILK, INAVA, INHBE, INKA2, INO80C, INPP4B, INSIG2, INSYN2A, IQGAP1, IRF1, IRF2BPL, IRF7, IRS2, ISG15, ISL1, ISOC1, ITGA2, ITGA4, ITGA7, ITM2A, ITPR2, JAG1, JAG2, JAM3, JMY, JPH3, JPT2, JUN, KAZN, KBTBD8, KCND3, KCNE4, KCNG1, KCNG3, KCNH3, KCNH5, KCNH7, KCNJ12, KCNJ4, KCNK13, KCNK6, KCNQ2, KCNT2, KCNV1, KCTD12, KCTD15, KCTD17, KDELR3, KDM4E, KERA, KIAA0319, KIAA0513, KIAA1671, KIF1A, KIF21A, KIF26A, KIF5C, KLF11, KLF2, KLF5, KLF9, KLHL1, KLHL15, KLHL21, KLHL29, KLHL3, KLLN, KRT8, KSR2, KYNU, L1CAM, L3MBTL3, LAG3, LAMA2, LANCL2, LARGE2, LASP1, LDB1, LDB3, LEPR, LETM2, LGALS3BP, LGI2, LGI4, LHFPL6, LHX4, LHX9, LIF, LIMD2, LIMK2, LIMS1, LIN28B, LIN7A, LINGO1, LIPJ, LIPK, LIX1, LLGL2, LMAN1, LMNB1, LMO3, LNPEP, LONRF2, LOX, LOXL2, LPIN1, LPIN3, LPP, LRP11, LRP1B, LRP4, LRRC37B, LRRC4, LRRC4C, LRRC8B, LRRC8C, LRRN3, LRRTM3, LSAMP, LTBP1, LUM, LURAP1L, LYN, LYSMD2, LYST, MACF1, MACROH2A2, MAGEA1, MAGEA6, MAGI1, MAMDC2, MAML2, MAMSTR, MAN1C1, MAN2A1, MANSC1, MAP1B, MAP2, MAP2K6, MAP3K9, MAP4K3, MAP7D2, MAPK13, MAPT, MARCHF3, MARCKS, MARCKSL1, MATCAP1, MATCAP2, MATN2, MBNL2, MBNL3, MBOAT2, MCEE, MDFIC, MDGA1, MDGA2, MECOM, MED12L, MEF2D, MEGF6, MEIS1, MEIS2, MEIS3, MEOX1, MEOX2, METRNL, MEX3A, MFSD2A, MFSD6, MGAT5B, MICB, MIDEAS, MINAR1, MINDY1, MKX, MLLT3, MMP11, MMP14, MMP15, MMP24, MMP28, MMP7, MMRN1, MN1, MNS1, MNX1, MORC4, MPP7, MPST, MRAS, MREG, MRPL41, MRPS25, MSL2, MSN, MT1X, MT2A, MTMR11, MTSS1, MTURN, MUC1, MXI1, MYADM, MYBL2, MYBPC1, MYH14, MYH2, MYH9, MYL6B, MYLIP, MYLK, MYNN, MYO1B, MYO6, MYOF, MYOZ1, MYT1, N4BP1, NALF1, NAP1L2, NAP1L5, NAV1, NAV3, NBEAL2, NCALD, NCAM2, NCKAP5, NCOA3, NCR3LG1, NDNF, NDRG1, NDST4, NDUFAF4, NDUFAF8, NEB, NECAB1, NECTIN1, NECTIN3, NEDD4L, NEFH, NEFL, NEFM, NEK5, NELL1, NELL2, NES, NETO2, NEXMIF, NFASC, NFATC2, NFE2, NFE2L2, NFYB, NHERF2, NHSL1, NKAIN3, NKD2, NLGN1, NLGN4X, NLRC5, NME1, NME4, NMNAT2, NMNAT3, NMU, NNMT, NOA1, NOG, NOMO1, NOTCH1, NOTCH3, NOTUM, NPAS1, NPIPA1, NPIPA5, NPTX1, NPTXR, NQO1, NR1D1, NR1H2, NR2F2, NR3C1, NR4A2, NRARP, NRIP1, NRIP3, NTN1, NTN4, NTRK2, NUDT14, NUP93, NXNL2, NXPH1, NYNRIN, OAS3, OBSL1, ODAD1, ODAD2, ODAD3, ODF2L, OLFM1, OLFM4, OLFML2A, OPTN, ORAI2, OSBPL1A, OSBPL6, OSGIN1, OTOGL, OTOL1, OTUD1, OTULINL, OXCT1, OXR1, P2RY1, P4HA1, PALLD, PALM2AKAP2, PALMD, PAM16, PANK1, PAPSS2, PARD6A, PARD6B, PARD6G, PARM1, PARP10, PARP12, PARP14, PARP9, PARVB, PATJ, PC, PCDH1, PCDH15, PCDH17, PCDH19, PCDH7, PCDH8, PCDH9, PCDHB13, PCGF5, PCK2, PCLAF, PCLO, PCOLCE2, PDE3B, PDE4A, PDE9A, PDGFB, PDGFC, PDP2, PDZRN4, PEDS1, PEG10, PER1, PFKFB4, PGBD1, PGF, PGM2L1, PGM5, PGR, PGRMC1, PHF1, PHF14, PHLDA3, PHLDB2, PHYHD1, PI15, PIGC, PIGM, PIK3CD, PIK3R1, PIMREG, PIR, PKD2, PKHD1L1, PLCD1, PLCD3, PLCH1, PLCXD2, PLEC, PLEKHA7, PLEKHG4, PLEKHG4B, PLK3, PLOD1, PLPP2, PLPPR4, PLPPR5, PLS1, PLSCR1, PLXDC1, PLXND1, PM20D2, PNKD, PNMA2, PNMA6A, PNP, PNPLA3, PNPO, PODXL, PODXL2, POF1B, POFUT2, POLD1, POLR2B, POLR2L, POLR3K, POMZP3, POP5, POPDC1, POU5F1B, PPARGC1A, PPIC, PPIL1, PPM1J, PPM1K, PPM1L, PPM1N, PPP1R12A, PPP1R13L, PPP1R14C, PPP1R16B, PPP1R9A, PPP3CA, PPT1, PRAM1, PRDM11, PRDM16, PRDM6, PRDM8, PREX1, PRKD1, PRKD3, PRKG1, PROCR, PROSER1, PROSER2, PRPH2, PRRG4, PRSS16, PRSS23, PRSS27, PRSS53, PRXL2A, PSD, PSMA1, PSMB8, PTAR1, PTCHD4, PTEN, PTER, PTGIS, PTGS2, PTMS, PTN, PTPDC1, PTPN14, PTPN21, PTPRB, PTPRC, PTPRD, PTPRG, PTPRH, PTPRJ, PTPRK, PTPRQ, PTPRZ1, PTX3, PYGO1, QNG1, QPRT, RAB15, RAB27B, RAB31, RAB32, RAB6A, RAB9B, RAC3, RAG1, RAP1A, RAP1GAP, RAP1GAP2, RAPGEF3, RARG, RASA1, RASA3, RASGEF1A, RASGRP2, RASIP1, RASL10A, RASSF2, RASSF3, RASSF6, RASSF9, RBM7, RBMS2, RCAN3, RCBTB2, RCC2, RDX, REEP1, REL, RELN, RETREG2, REXO2, RFPL4B, RFXAP, RGMA, RGMB, RGPD5, RGPD6, RGS20, RGS4, RGS5, RGS9, RHBDL2, RHOBTB1, RHOBTB2, RHOF, RHOU, RHOV, RIMKLA, RIMKLB, RIMS4, RIN1, RIPPLY3, RLF, RND3, RNF150, RNF152, RNF157, RNF212, RNF227, RNFT2, RNLS, ROBO2, ROBO3, ROCK1, ROM1, RORA, RORB, RPP25, RPS6KA6, RPUSD1, RRAGD, RRAS, RRP36, RSPH3, RSPO3, RTBDN, RTKN2, RTN2, RUNX1T1, RUSC2, RYR1, SAMD10, SAMD11, SAMD4A, SAMD5, SAMHD1, SANBR, SAPCD2, SASH1, SAT1, SATB2, SAXO4, SBK1, SCAF8, SCAMP1, SCAND3, SCD, SCG2, SCIN, SCN7A, SCN9A, SCNN1B, SCNN1G, SDC1, SDF2L1, SDSL, SEC14L2, SEC31A, SEL1L3, SEMA3A, SEMA3C, SEMA3G, SEMA4B, SENP8, SEPTIN10, SEPTIN7, SEPTIN9, SERPINE2, SERPINF1, SERTAD2, SESN3, SETBP1, SETMAR, SFXN5, SGK1, SH2D3C, SH3BGRL, SH3BGRL2, SH3D19, SH3GL2, SH3RF1, SHB, SHC1, SHF, SHISAL2B, SIAH1, SIDT2, SKIDA1, SLAIN1, SLC11A1, SLC12A5, SLC16A2, SLC16A6, SLC17A5, SLC18A1, SLC1A3, SLC1A4, SLC25A21, SLC25A30, SLC27A6, SLC29A1, SLC2A12, SLC2A3, SLC2A6, SLC35F2, SLC37A1, SLC39A10, SLC39A7, SLC3A2, SLC43A2, SLC45A1, SLC48A1, SLC4A11, SLC52A1, SLC5A12, SLC7A11, SLC9A5, SLC9A7, SLCO4A1, SLFN5, SLIT1, SLIT2, SLITRK5, SLITRK6, SMAD6, SMAD7, SMAP2, SMC5, SMCO4, SMIM14, SMN2, SMOX, SMURF2, SMYD2, SNAI1, SNCA, SNRNP25, SNRPF, SNX2, SNX24, SOBP, SOCS2, SORBS1, SORBS3, SORT1, SOSTDC1, SOWAHA, SOWAHC, SOX17, SOX21, SOX4, SOX5, SOX6, SOX8, SPAG1, SPARC, SPATA18, SPATS2L, SPHK1, SPIB, SPINT2, SPP1, SPRED1, SPRY1, SPRY2, SPTAN1, SPTB, SPTBN2, SPTSSA, SRD5A3, SREBF1, SRPX, SRRM3, SRSF12, SRSF8, SSBP3, ST6GAL2, ST8SIA4, STAG1, STAMBPL1, STAT1, STC1, STEAP1, STEAP2, STK17B, STMN2, STMN3, STON1, STRIP2, STS, STX11, STX18, STX1B, SUCO, SULF2, SUSD3, SUSD5, SVIL, SYBU, SYCE3, SYCP2, SYNC, SYNPO, SYT1, SYT4, SYTL2, SYTL3, SYTL4, SYTL5, TAFA5, TAGLN, TAGLN2, TAS1R3, TBC1D8, TBCC, TBX18, TBX3, TCEAL9, TCF4, TCF7, TCIRG1, TCTN3, TEK, TENT4B, TENT5A, TEP1, TERT, TESK1, TFPI, TFPI2, TGFB1, TGFBR2, TGFBR3, THNSL2, THSD1, THSD7A, TIAM2, TIFA, TIGAR, TIMP2, TJP3, TLCD2, TLE2, TLL2, TLN1, TLN2, TM4SF1, TMA7, TMBIM1, TMC1, TMC7, TMEM107, TMEM117, TMEM14A, TMEM150C, TMEM169, TMEM170B, TMEM178A, TMEM178B, TMEM182, TMEM200B, TMEM216, TMEM243, TMEM51, TMEM59L, TMEM62, TMEM74, TMEM86A, TMEM98, TMIGD3, TMOD2, TMPRSS15, TMTC1, TMTC2, TNFAIP3, TNFRSF11A, TNFRSF11B, TNFRSF12A, TNFRSF13C, TNFRSF21, TNFSF15, TNNI1, TNS3, TNXB, TOM1L2, TOR2A, TOR3A, TP53I11, TP53I3, TP53INP1, TP73, TPD52L1, TPK1, TPM1, TPM2, TPPP, TRAF1, TRANK1, TRDMT1, TRDN, TRIB1, TRIB3, TRIM21, TRIM49, TRIM49B, TRIM49C, TRIM6, TRIM69, TRNP1, TSPAN12, TSPAN13, TSPAN15, TSPAN18, TSPAN33, TSPAN6, TST, TTBK1, TTC9, TTLL7, TUBB2A, TUSC1, TWIST1, TXNRD1, TYMP, UBAP1L, UBAP2, UBE2L6, UBXN2A, UHRF1, UNC13A, UNC5A, UNC5B, UNC79, UNC80, USH2A, USP18, USP53, USP54, UTP3, UTRN, VANGL2, VAT1, VAV1, VAX1, VEGFA, VEZF1, VGF, VGLL3, VILL, VIM, VKORC1, VPS36, VSNL1, VWCE, WARS1, WDR86, WIPF1, WNK2, WNK4, WNT10B, WNT9A, WSB1, WSCD1, WSCD2, WWTR1, XKR4, XKR5, XKR8, YIF1B, YIPF2, ZBED2, ZBTB10, ZBTB16, ZBTB20, ZBTB42, ZC2HC1A, ZC3H12C, ZC4H2, ZCCHC18, ZDHHC11, ZDHHC11B, ZDHHC14, ZDHHC22, ZFAND5, ZFHX2, ZFP36, ZFP36L1, ZFTA, ZFX, ZMYND8, ZNF114, ZNF135, ZNF184, ZNF195, ZNF300, ZNF350, ZNF385A, ZNF385D, ZNF396, ZNF410, ZNF418, ZNF432, ZNF486, ZNF502, ZNF528, ZNF550, ZNF556, ZNF610, ZNF618, ZNF620, ZNF674, ZNF677, ZNF688, ZNF703, ZNF711, ZNF727, ZNF841, ZNF853, ZNF880, ZNF93, ZSCAN10

Column: 13578_2023_1182_MOESM2_ESM.xlsm-UP_log2FC_1_WTvsKO_DEG-hgnc_symbol; 13578_2023_1182_MOESM2_ESM.xlsm-DOWN_log2FC_1_WTvsKO_DEG-hgnc_symbol
Caption: NR**2**  Additional file 2. RNA sequencing data comparing WT and NR2F2-KO COV434 cells
Genes (1683): A2M, A2ML1, AAMP, AARD, AARS1, AASS, ABAT, ABCA1, ABCA5, ABCC4, ABCD2, ABCG1, ABHD3, ABHD4, ABL1, ABTB1, ACAD11, ACAT2, ACBD4, ACOT1, ACSS3, ACTA2, ACTG2, ADAM15, ADAM19, ADAM2, ADAM22, ADAM23, ADAM9, ADAMTS1, ADAMTS10, ADAMTS5, ADAMTS7, ADAMTS9, ADAMTSL1, ADAMTSL3, ADAMTSL4, ADCY1, ADCY5, ADGRB1, ADGRB2, ADGRB3, ADGRF5, ADGRL2, ADGRL3, ADI1, ADRA2C, AFF1, AFG2B, AFP, AGL, AGMO, AHI1, AHNAK, AHNAK2, AIF1L, AIG1, AJM1, AK4, AK9, AKAP12, AKAP5, AKAP7, AKNA, AKR1E2, AKTIP, ALB, ALCAM, ALDH1L2, ALDH3B1, ALDOA, AMFR, AMIGO1, AMIGO2, AMMECR1, ANGPT1, ANGPTL4, ANK2, ANK3, ANKMY2, ANKRD33B, ANKRD37, ANKRD44, ANKRD50, ANKRD6, ANO5, ANO6, ANOS1, ANTXR2, ANXA1, ANXA2, ANXA5, ANXA9, AOC2, AP1S2, AP1S3, APBA1, APOBEC3C, APOE, APOL6, APOLD1, AQP4, ARHGAP12, ARHGAP18, ARHGAP26, ARHGAP28, ARHGAP29, ARHGAP42, ARHGAP45, ARHGDIG, ARHGEF10, ARHGEF16, ARHGEF4, ARID3B, ARL4D, ARMC9, ARMH4, ARRDC4, ARSB, ASAH2B, ASB13, ASL, ASPDH, ASPHD1, ASRGL1, ASXL3, ATCAY, ATF3, ATF4, ATF5, ATG9A, ATL1, ATP11A, ATP1B1, ATP2A1, ATP2A3, ATP8A1, ATP8B3, B3GLCT, B3GNT2, B3GNT7, BACH2, BAHCC1, BAIAP2, BATF2, BBOF1, BCAM, BCAS1, BCL2L11, BCL3, BCL6, BCL9L, BDH2, BEND3, BEND6, BEX2, BEX3, BFAR, BICC1, BICDL1, BIN1, BIRC3, BMAL1, BMAL2, BMF, BMP4, BMP5, BMP7, BMP8A, BNC2, BORCS8, BRMS1L, BRSK2, BST2, BTBD6, BTNL9, BZW2, C11orf71, C14orf132, C1QL4, C1QTNF6, C1orf115, C2CD2L, C2orf72, C3, C3orf52, C8orf88, CA14, CA2, CA9, CABYR, CACHD1, CACNA1H, CACNA2D1, CACNA2D2, CACNB4, CACNG7, CADM1, CADM2, CADPS2, CALB1, CALCR, CALHM5, CALY, CAMK1D, CAMK2B, CAP1, CAP2, CARS1, CASKIN2, CASP7, CAST, CASZ1, CATIP, CAV1, CAVIN1, CAVIN4, CBLB, CBLN1, CC2D2B, CCDC102A, CCDC102B, CCDC146, CCDC149, CCDC160, CCDC192, CCDC69, CCDC73, CCDC82, CCDC88C, CCDC91, CCM2L, CCN2, CCNB1IP1, CCND1, CCNE2, CCSER1, CD34, CD36, CD58, CD63, CD83, CD96, CDC25A, CDC42EP1, CDH1, CDH10, CDH18, CDH19, CDH2, CDH23, CDH6, CDH7, CDH8, CDHR5, CDK14, CDK5R1, CDK5R2, CDKN1C, CDKN2D, CDKN3, CEACAM19, CEACAM20, CEBPB, CEBPD, CEMIP2, CEND1, CEP112, CEP120, CEP126, CEP162, CFAP299, CFAP47, CFAP68, CFAP69, CFH, CFTR, CGREF1, CGRRF1, CHAC1, CHAC2, CHCHD10, CHD5, CHD9, CHGA, CHGB, CHKA, CHL1, CHRNA1, CHRNA3, CHST14, CHST15, CHST2, CHST7, CIMAP1B, CIPC, CKB, CKM, CLDN12, CLEC11A, CLGN, CLIC4, CMSS1, CMTM3, CNIH1, CNKSR3, CNN1, CNOT12, CNTN1, CNTNAP1, CNTNAP2, COBL, COCH, COL10A1, COL12A1, COL16A1, COL17A1, COL18A1, COL19A1, COL1A2, COL21A1, COL3A1, COL4A5, COL4A6, COL5A1, COL5A2, COL8A1, COL9A2, COLGALT2, COPS9, COQ2, CORO2A, CORO6, COXFA4, CPE, CPEB1, CPNE4, CPNE7, CPQ, CPS1, CPT1A, CPXM1, CRACD, CREBRF, CRISPLD1, CRMP1, CRPPA, CRYAB, CRYBG3, CSF1, CSMD1, CSPG5, CSRNP1, CSRNP3, CSRP1, CTBS, CTDSP1, CTDSPL, CTH, CTNNA2, CTNNA3, CTNND1, CTSC, CTSK, CTSO, CTSS, CXADR, CXCL13, CXXC5, CYBRD1, CYP1A1, CYP24A1, CYP26A1, CYP27B1, CYP2U1, CYP4F22, CYP4V2, DAB2, DAB2IP, DCBLD2, DCDC1, DCN, DCPH1, DCST1, DCST2, DDIT3, DDX20, DDX60, DDX60L, DENND1B, DENND2B, DENND3, DGKE, DGLUCY, DHFR, DHRS3, DHX8, DIAPH2, DIO2, DIP2B, DISP2, DIXDC1, DKK1, DKK2, DLG2, DLG3, DLK2, DMC1, DMD, DMKN, DMP1, DNAH7, DNAJB4, DNAJB5, DNAJB9, DNAJC12, DNAJC22, DNAJC27, DNAJC28, DNAJC6, DNM1, DNM3, DOC2A, DOC2B, DOCK11, DOCK4, DOCK5, DOK5, DOK6, DPAGT1, DPYSL2, DPYSL3, DPYSL5, DRC10, DSC3, DSE, DST, DTHD1, DTNA, DTX3L, DUSP5, DUSP8, DYNC2I2, DZIP1L, EBF4, ECEL1, ECHDC3, EDNRB, EEF1A1, EEF1A2, EEF1AKMT3, EEF1E1, EEF2K, EEIG2, EFCAB11, EFCAB5, EFHD1, EFNA3, EFNB2, EFR3B, EHBP1L1, EHD4, EID3, EIF4E3, ELAC1, ELAPOR2, ELAVL3, ELFN1, ELOVL4, EMB, EMID1, EML5, EMP1, EMP3, EMX1, ENDOD1, ENDOG, ENHO, ENO2, ENPP4, ENSA, ENTPD8, EPB41L2, EPB41L3, EPHA3, EPHA4, EPHA5, EPHA6, EPHA7, EPYC, ERBB3, ERBB4, ERC1, ERCC1, ERO1A, ERO1B, ERRFI1, ESX1, ESYT1, ETHE1, ETNK2, ETV4, EXOC1, EXOC1L, EXOSC8, EZR, F11R, F2R, F8, FABP5, FAH, FAIM, FAM110D, FAM114A1, FAM117A, FAM161B, FAM162B, FAM171A1, FAM174B, FAM20A, FAM222A, FAM43B, FAM9C, FASTKD5, FAT3, FAT4, FBLIM1, FBN1, FBN2, FDX1, FDXACB1, FEZF1, FGA, FGB, FGD2, FGD4, FGF14, FGF5, FGFBP3, FGFR3, FGG, FGL2, FHIP2A, FHOD3, FJX1, FKRP, FLG, FLNB, FLRT3, FLT4, FMNL2, FMNL3, FN1, FNBP1, FNDC10, FNDC4, FOLH1, FOSB, FOXA3, FOXD3, FOXE1, FOXJ2, FOXO1, FOXO4, FOXP2, FREM2, FRMD5, FRRS1, FRY, FSIP2, FSTL1, FTL, FUS, FYN, FZD1, GAB2, GABBR2, GABRB2, GABRG1, GADD45B, GALK2, GALNT13, GALNT16, GALNT17, GALNT5, GALNTL6, GAN, GAP43, GAPDH, GAREM1, GARS1, GAS2L2, GATA2, GATM, GBE1, GBX2, GCA, GCAT, GCH1, GDAP1, GDF15, GFY, GGACT, GINS2, GINS3, GLCCI1, GLDC, GLDN, GLI2, GLIS2, GLRB, GLT8D2, GM2A, GMFB, GMNN, GNAI1, GNAS, GNB4, GNG12, GNG13, GNG4, GNG7, GOLGA6L7, GOLPH3L, GPBAR1, GPC2, GPC3, GPC4, GPC5, GPD2, GPER1, GPI, GPR135, GPR137C, GPR149, GPR153, GPR155, GPR157, GPR160, GPR161, GPR27, GPR84, GPX8, GREB1, GREB1L, GREM1, GRHL1, GRIA2, GRIK1, GRIK2, GRIN1, GRM1, GSDMB, GSDME, GSTM2, GTF2E1, GTF2H2, GUCY1A2, GUCY1B1, GULP1, GYG2, H1-10, H2AC25, H2BC26, H4C14, H4C15, HAP1, HAS2, HAS3, HBQ1, HCFC2, HDAC5, HEBP2, HECTD2, HENMT1, HERC6, HERPUD1, HES2, HES6, HES7, HEXA, HEXB, HHAT, HILPDA, HIVEP2, HMGB3, HMGCLL1, HMGN3, HMOX1, HMX1, HNRNPM, HOXA5, HOXB13, HOXD1, HOXD9, HRK, HS6ST2, HSD17B1, HSD17B10, HSD17B11, HSF4, HSPA1A, HSPB1, HSPG2, HTRA1, HUNK, HYCC1, ICA1L, IDI1, IER3, IFI27L2, IFIH1, IFIT5, IFT57, IGDCC4, IGF2BP1, IGF2BP2, IGFBP2, IGFBP3, IGFBP4, IGFBP6, IGFBP7, IGIP, IGSF1, IGSF23, IGSF3, IKBKE, IL11, IL13RA1, IL17RD, IL4R, IL6ST, ILK, INAVA, INHBE, INKA2, INO80C, INPP4B, INSIG2, INSYN2A, IQGAP1, IRF1, IRF2BPL, IRF7, IRS2, ISG15, ISL1, ISOC1, ITGA2, ITGA4, ITGA7, ITM2A, ITPR2, JAG1, JAG2, JAM3, JMY, JPH3, JPT2, JUN, KAZN, KBTBD8, KCND3, KCNE4, KCNG1, KCNG3, KCNH3, KCNH5, KCNH7, KCNJ12, KCNJ4, KCNK13, KCNK6, KCNQ2, KCNT2, KCNV1, KCTD12, KCTD15, KCTD17, KDELR3, KDM4E, KERA, KIAA0319, KIAA0513, KIAA1671, KIF1A, KIF21A, KIF26A, KIF5C, KLF11, KLF2, KLF5, KLF9, KLHL1, KLHL15, KLHL21, KLHL29, KLHL3, KLLN, KRT8, KSR2, KYNU, L1CAM, L3MBTL3, LAG3, LAMA2, LANCL2, LARGE2, LASP1, LDB1, LDB3, LEPR, LETM2, LGALS3BP, LGI2, LGI4, LHFPL6, LHX4, LHX9, LIF, LIMD2, LIMK2, LIMS1, LIN28B, LIN7A, LINGO1, LIPJ, LIPK, LIX1, LLGL2, LMAN1, LMNB1, LMO3, LNPEP, LONRF2, LOX, LOXL2, LPIN1, LPIN3, LPP, LRP11, LRP1B, LRP4, LRRC37B, LRRC4, LRRC4C, LRRC8B, LRRC8C, LRRN3, LRRTM3, LSAMP, LTBP1, LUM, LURAP1L, LYN, LYSMD2, LYST, MACF1, MACROH2A2, MAGEA1, MAGEA6, MAGI1, MAMDC2, MAML2, MAMSTR, MAN1C1, MAN2A1, MANSC1, MAP1B, MAP2, MAP2K6, MAP3K9, MAP4K3, MAP7D2, MAPK13, MAPT, MARCHF3, MARCKS, MARCKSL1, MATCAP1, MATCAP2, MATN2, MBNL2, MBNL3, MBOAT2, MCEE, MDFIC, MDGA1, MDGA2, MECOM, MED12L, MEF2D, MEGF6, MEIS1, MEIS2, MEIS3, MEOX1, MEOX2, METRNL, MEX3A, MFSD2A, MFSD6, MGAT5B, MICB, MIDEAS, MINAR1, MINDY1, MKX, MLLT3, MMP11, MMP14, MMP15, MMP24, MMP28, MMP7, MMRN1, MN1, MNS1, MNX1, MORC4, MPP7, MPST, MRAS, MREG, MRPL41, MRPS25, MSL2, MSN, MT1X, MT2A, MTMR11, MTSS1, MTURN, MUC1, MXI1, MYADM, MYBL2, MYBPC1, MYH14, MYH2, MYH9, MYL6B, MYLIP, MYLK, MYNN, MYO1B, MYO6, MYOF, MYOZ1, MYT1, N4BP1, NALF1, NAP1L2, NAP1L5, NAV1, NAV3, NBEAL2, NCALD, NCAM2, NCKAP5, NCOA3, NCR3LG1, NDNF, NDRG1, NDST4, NDUFAF4, NDUFAF8, NEB, NECAB1, NECTIN1, NECTIN3, NEDD4L, NEFH, NEFL, NEFM, NEK5, NELL1, NELL2, NES, NETO2, NEXMIF, NFASC, NFATC2, NFE2, NFE2L2, NFYB, NHERF2, NHSL1, NKAIN3, NKD2, NLGN1, NLGN4X, NLRC5, NME1, NME4, NMNAT2, NMNAT3, NMU, NNMT, NOA1, NOG, NOMO1, NOTCH1, NOTCH3, NOTUM, NPAS1, NPEPL1, NPIPA1, NPIPA5, NPTX1, NPTXR, NQO1, NR1D1, NR1H2, NR2F2, NR3C1, NR4A2, NRARP, NRIP1, NRIP3, NTN1, NTN4, NTRK2, NUDT14, NUP93, NXNL2, NXPH1, NYNRIN, OAS3, OBSL1, ODAD1, ODAD2, ODAD3, ODF2L, OLFM1, OLFM4, OLFML2A, OPTN, ORAI2, OSBPL1A, OSBPL6, OSGIN1, OTOGL, OTOL1, OTUD1, OTULINL, OXCT1, OXR1, P2RY1, P4HA1, PALLD, PALM2AKAP2, PALMD, PAM16, PANK1, PAPSS2, PARD6A, PARD6B, PARD6G, PARM1, PARP10, PARP12, PARP14, PARP9, PARVB, PATJ, PC, PCDH1, PCDH15, PCDH17, PCDH19, PCDH7, PCDH8, PCDH9, PCDHB13, PCGF5, PCK2, PCLAF, PCLO, PCOLCE2, PDE3B, PDE4A, PDE9A, PDGFB, PDGFC, PDP2, PDZRN4, PEDS1, PEG10, PER1, PFKFB4, PGBD1, PGF, PGM2L1, PGM5, PGR, PGRMC1, PHF1, PHF14, PHLDA3, PHLDB2, PHYHD1, PI15, PIGC, PIGM, PIK3CD, PIK3R1, PIMREG, PIR, PKD2, PKHD1L1, PLCD1, PLCD3, PLCH1, PLCXD2, PLEC, PLEKHA7, PLEKHG4, PLEKHG4B, PLK3, PLOD1, PLPP2, PLPPR4, PLPPR5, PLS1, PLSCR1, PLXDC1, PLXND1, PM20D2, PNKD, PNMA2, PNMA6A, PNP, PNPLA3, PNPO, PODXL, PODXL2, POF1B, POFUT2, POLD1, POLR2B, POLR2L, POLR3K, POMZP3, POP5, POPDC1, POU5F1B, PPARGC1A, PPIC, PPIL1, PPM1J, PPM1K, PPM1L, PPM1N, PPP1R12A, PPP1R13L, PPP1R14C, PPP1R16B, PPP1R9A, PPP3CA, PPT1, PRAM1, PRDM11, PRDM16, PRDM6, PRDM8, PREX1, PRKD1, PRKD3, PRKG1, PROCR, PROSER1, PROSER2, PRPH2, PRRG4, PRSS16, PRSS23, PRSS27, PRSS53, PRXL2A, PSD, PSMA1, PSMB8, PTAR1, PTCHD4, PTEN, PTER, PTGIS, PTGS2, PTMS, PTN, PTPDC1, PTPN14, PTPN21, PTPRB, PTPRC, PTPRD, PTPRG, PTPRH, PTPRJ, PTPRK, PTPRQ, PTPRZ1, PTX3, PYGO1, QNG1, QPRT, RAB15, RAB27B, RAB31, RAB32, RAB6A, RAB9B, RAC3, RAG1, RAP1A, RAP1GAP, RAP1GAP2, RAPGEF3, RARG, RASA1, RASA3, RASGEF1A, RASGRP2, RASIP1, RASL10A, RASSF2, RASSF3, RASSF6, RASSF9, RBM7, RBMS2, RCAN3, RCBTB2, RCC2, RDX, REEP1, REL, RELN, RETREG2, REXO2, RFLNA, RFPL4B, RFXAP, RGMA, RGMB, RGPD5, RGPD6, RGS20, RGS4, RGS5, RGS9, RHBDL2, RHOBTB1, RHOBTB2, RHOF, RHOU, RHOV, RIMKLA, RIMKLB, RIMS4, RIN1, RIPPLY3, RLF, RND3, RNF150, RNF152, RNF157, RNF212, RNF227, RNFT2, RNLS, ROBO2, ROBO3, ROCK1, ROM1, RORA, RORB, RPP25, RPS6KA6, RPUSD1, RRAGD, RRAS, RRP36, RSPH3, RSPO3, RTBDN, RTKN2, RTN2, RUNX1T1, RUSC2, RYR1, SAMD10, SAMD11, SAMD4A, SAMD5, SAMHD1, SANBR, SAPCD2, SASH1, SAT1, SATB2, SAXO4, SBK1, SCAF8, SCAMP1, SCAND3, SCD, SCG2, SCIN, SCN7A, SCN9A, SCNN1B, SCNN1G, SDC1, SDF2L1, SDSL, SEC14L2, SEC31A, SEL1L3, SEMA3A, SEMA3C, SEMA3G, SEMA4B, SENP8, SEPTIN10, SEPTIN7, SEPTIN9, SERPINE2, SERPINF1, SERTAD2, SESN3, SETBP1, SETMAR, SFXN5, SGK1, SH2D3C, SH3BGRL, SH3BGRL2, SH3D19, SH3GL2, SH3RF1, SHB, SHC1, SHF, SHISAL2B, SIAH1, SIDT2, SKIDA1, SLAIN1, SLC11A1, SLC12A5, SLC16A2, SLC16A6, SLC17A5, SLC18A1, SLC1A3, SLC1A4, SLC25A21, SLC25A30, SLC27A6, SLC29A1, SLC2A12, SLC2A3, SLC2A6, SLC35F2, SLC37A1, SLC39A10, SLC39A7, SLC3A2, SLC43A2, SLC45A1, SLC48A1, SLC4A11, SLC52A1, SLC5A12, SLC7A11, SLC9A5, SLC9A7, SLCO4A1, SLFN5, SLIT1, SLIT2, SLITRK5, SLITRK6, SMAD6, SMAD7, SMAP2, SMC5, SMCO4, SMIM14, SMN2, SMOX, SMURF2, SMYD2, SNAI1, SNCA, SNRNP25, SNRPF, SNX2, SNX24, SOBP, SOCS2, SORBS1, SORBS3, SORT1, SOSTDC1, SOWAHA, SOWAHC, SOX17, SOX21, SOX4, SOX5, SOX6, SOX8, SPAG1, SPARC, SPATA18, SPATS2L, SPHK1, SPIB, SPINT2, SPP1, SPRED1, SPRY1, SPRY2, SPTAN1, SPTB, SPTBN2, SPTSSA, SRD5A3, SREBF1, SRPX, SRRM3, SRSF12, SRSF8, SSBP3, ST6GAL2, ST8SIA4, STAG1, STAMBPL1, STAT1, STC1, STEAP1, STEAP2, STK17B, STMN2, STMN3, STON1, STRIP2, STS, STX11, STX18, STX1B, SUCO, SULF2, SUSD3, SUSD5, SVIL, SYBU, SYCE3, SYCP2, SYNC, SYNPO, SYT1, SYT4, SYTL2, SYTL3, SYTL4, SYTL5, TAFA5, TAGLN, TAGLN2, TAS1R3, TBC1D8, TBCC, TBX18, TBX3, TCEAL9, TCF4, TCF7, TCIRG1, TCTN3, TEK, TENT4B, TENT5A, TEP1, TERT, TESK1, TFPI, TFPI2, TGFB1, TGFBR2, TGFBR3, THNSL2, THSD1, THSD7A, TIAM2, TIFA, TIGAR, TIMP2, TJP3, TLCD2, TLE2, TLL2, TLN1, TLN2, TM4SF1, TMA7, TMBIM1, TMC1, TMC7, TMEM107, TMEM117, TMEM14A, TMEM150C, TMEM169, TMEM170B, TMEM178A, TMEM178B, TMEM182, TMEM200B, TMEM216, TMEM243, TMEM51, TMEM59L, TMEM62, TMEM74, TMEM86A, TMEM98, TMIGD3, TMOD2, TMPRSS15, TMTC1, TMTC2, TNFAIP3, TNFRSF11A, TNFRSF11B, TNFRSF12A, TNFRSF13C, TNFRSF21, TNFSF15, TNNI1, TNS3, TNXB, TOM1L2, TOR2A, TOR3A, TP53I11, TP53I3, TP53INP1, TP73, TPD52L1, TPK1, TPM1, TPM2, TPPP, TRAF1, TRANK1, TRDMT1, TRDN, TRIB1, TRIB3, TRIM21, TRIM49, TRIM49B, TRIM49C, TRIM6, TRIM69, TRNP1, TSPAN12, TSPAN13, TSPAN15, TSPAN18, TSPAN33, TSPAN6, TST, TTBK1, TTC9, TTLL7, TUBB2A, TUSC1, TWIST1, TXNRD1, TYMP, UBAP1L, UBAP2, UBE2L6, UBXN2A, UHRF1, UNC13A, UNC5A, UNC5B, UNC79, UNC80, USH2A, USP18, USP53, USP54, UTP3, UTRN, VANGL2, VAT1, VAV1, VAX1, VEGFA, VEZF1, VGF, VGLL3, VILL, VIM, VKORC1, VPS36, VSNL1, VWCE, WARS1, WDR86, WIPF1, WNK2, WNK4, WNT10B, WNT9A, WSB1, WSCD1, WSCD2, WWTR1, XKR4, XKR5, XKR8, YIF1B, YIPF2, ZBED2, ZBTB10, ZBTB16, ZBTB20, ZBTB42, ZC2HC1A, ZC3H12C, ZC4H2, ZCCHC18, ZDHHC11, ZDHHC11B, ZDHHC14, ZDHHC22, ZFAND5, ZFHX2, ZFP36, ZFP36L1, ZFTA, ZFX, ZMYND8, ZNF114, ZNF117, ZNF135, ZNF184, ZNF195, ZNF300, ZNF350, ZNF385A, ZNF385D, ZNF396, ZNF410, ZNF418, ZNF432, ZNF486, ZNF502, ZNF528, ZNF550, ZNF556, ZNF610, ZNF618, ZNF620, ZNF674, ZNF677, ZNF688, ZNF703, ZNF711, ZNF727, ZNF841, ZNF853, ZNF880, ZNF93, ZSCAN10
